Gene lists read by software from the paper's tables and supplementary files (Rummagene). Names were converted to human gene symbols, whatever the organism studied; row order is not kept.

Genes (1252): ABAT ABCA1 ABCC3 ABCC5 ABHD12 ABHD16A ABI3 ACAD10 ACADSB ACE ACOD1 ACOT11 ACOT9 ACP2 ACP5 ACP6 ACTB ACTR3B ACVR2A ADA2 ADAM10 ADAM19 ADAMDEC1 ADAMTS13 ADAP2 ADAR ADCY7 ADGRE1 ADGRF4 ADIRF ADORA3 ADPRH ADRA2A ADRA2C AGTRAP AIF1 AIM2 AKAP5 AKR1C2 AKR1C3 ALDH4A1 ALOX5AP AMIGO2 ANKRD18B ANKRD35 ANXA2 ANXA3 ANXA5 AOAH AOC2 AP2S1 APBB1IP APOBEC3A APOBEC3G APOC1 APOE APOL3 APOL6 APPL2 ARB2A ARFGEF1 ARFGEF3 ARHGAP22 ARHGAP25 ARHGAP32 ARHGAP9 ARID1B ARID2 ARMCX5 ARPC5L ARSI ASTN2 ATAD2B ATOSA ATOX1 ATP1A4 ATP1B2 ATP6V0D1 ATP6V1B2 ATP8B1 ATRN ATXN10 AURKB AXL B2M BAIAP3 BAK1 BAMBI BATF2 BATF3 BCAS1 BCAT2 BCDIN3D BCKDHB BCL2A1 BCL3 BEND5 BHLHE41 BIN2 BIRC3 BLVRA BMAL2 BMP2K BMP7 BORCS7 BPTF BRAF BRWD1 BST2 BTBD16 BTBD8 BTN2A2 BTN3A1 BTN3A2 BTN3A3 BTNL9 C11orf91 C1QA C1QB C1QC C1orf167 C2 C2orf15 C3AR1 C5orf46 C6orf141 CAB39L CACNA1D CACNA1H CACNB3 CALHM6 CALR CAMK2G CAPN2 CAPS CARD16 CARF CARHSP1 CASD1 CASP1 CASP10 CASP14 CASP4 CASP5 CASP7 CASP9 CBR4 CCDC122 CCDC42 CCL18 CCL3 CCL4 CCL4L1 CCL5 CCL8 CCNG1 CCNG2 CCR1 CCR5 CCSER1 CCT6B CD101 CD14 CD163 CD2 CD200R1 CD209 CD226 CD244 CD247 CD274 CD300A CD300C CD300LF CD33 CD38 CD3D CD3E CD3G CD4 CD46 CD47 CD53 CD68 CD7 CD70 CD72 CD74 CD80 CD82 CD84 CD86 CD8A CD8B CDA CDC25B CDH18 CEACAM21 CEBPB CEP290 CEP63 CFAP53 CFB CGAS CHP2 CHST11 CIITA CIMAP1B CLASP2 CLCN2 CLCN3 CLDN24 CLEC2B CLEC4A CLEC4E CLEC6A CLEC7A CLK3 CLPTM1L CLPX CLSPN CMKLR1 CMPK2 CMTM8 CMYA5 CNTN4 COG6 COL28A1 COL4A6 COLGALT1 COMMD9 COQ2 COQ7 CORO1A CORO1C CORO2B CORT CPA4 CR1L CRADD CRCP CRLS1 CROCC CROT CRTAM CRTC1 CRYZL1 CSF1 CSF1R CSF2 CSF2RB CSF3R CST7 CTLA4 CTRL CTSB CTSC CTSL CTSS CTSW CTSZ CXCL1 CXCL10 CXCL11 CXCL13 CXCL16 CXCL3 CXCL9 CXCR3 CXCR6 CYB5D2 CYBB CYP26B1 CYP27B1 CYP3A5 CYP4F22 CYTH4 CYTIP DACH2 DAPK2 DDX60 DDX60L DEGS2 DEPDC4 DERL1 DET1 DHRS2 DIAPH1 DIAPH3 DIP2A DIS3L DISP1 DNAH11 DNAJC16 DNAJC5B DNASE2 DNMBP DNMT1 DNPEP DOCK1 DOCK10 DOCK2 DOCK4 DOK2 DOK3 DOP1A DPH6 DPYD DRAM1 DRAP1 DRD1 DTL DTX3L DUSP3 E2F2 EEF1A1 EEF1A2 EEIG2 EFCAB14 EFHC1 EIF2B5 EIF3L EIF4A2 EIF4B ELAPOR2 ELK4 EMILIN2 ENGASE ENKUR ENTPD3 EOMES EP300 EPB41 EPB41L1 EPN3 EPS15L1 EPS8 EPSTI1 ERAP1 ERICH5 ERP44 ETV7 EVI5 EXOC3L4 F3 FAM131A FAM13C FAM174B FAM185A FAM20A FAM219B FAM228B FAM3B FASLG FBRSL1 FBXO6 FBXW4 FCER1A FCER1G FCGR1A FCGR2A FCGR2C FCGR3A FERMT3 FGD2 FGL2 FKBP15 FKBP1B FLT3LG FMNL1 FMNL2 FNBP1L FOXH1 FOXP3 FPGT-TNNI3K FPR1 FPR2 FPR3 FRY FRZB FTSJ1 FYB1 FZD3 GABPA GAL3ST4 GALNT11 GAREM1 GARNL3 GATA2 GATAD1 GBP1 GBP2 GBP4 GBP5 GBP7 GCC2 GCH1 GDF7 GDPD2 GFI1 GIMAP2 GIMAP4 GIMAP5 GLIPR2 GNB4 GNGT2 GNLY GOLGA6L10 GOLM2 GOLT1A GPD1L GPR132 GPR156 GPR15LG GPR160 GPR171 GPR174 GPR25 GPR65 GPR68 GPR84 GPRASP1 GPRC5C GPX2 GRAMD1B GRN GSDMD GSTO1 GTF2I GUK1 GZMA GZMB GZMH H2AZ1 HACD4 HAPLN3 HAVCR2 HCK HCLS1 HCST HDDC3 HEATR5B HEATR9 HECTD4 HELZ2 HEMK2 HEPHL1 HERC5 HERC6 HEY1 HFE HHAT HID1 HIVEP3 HK3 HLA-A HLA-C HLA-DMA HLA-DMB HLA-DOA HLA-DOB HLA-DQB2 HLA-DRB1 HLA-DRB3 HLA-DRB4 HLA-F HLA-G HMGCS2 HOMER1 HPS5 HPSE HSD3B7 HSPA5 HTR2B HYKK ICA1 ICAM1 ICOS ID4 IDO1 IFI16 IFI27 IFI30 IFI35 IFI44 IFI44L IFI6 IFIH1 IFIT1 IFIT2 IFIT3 IFIT5 IFITM1 IFITM3 IFNG IFNL1 IGBP1 IGDCC3 IGFLR1 IGSF5 IGSF6 IKZF5 IL12A IL12RB1 IL12RB2 IL15 IL15RA IL18BP IL18RAP IL21 IL21R IL27 IL27RA IL2RA IL2RB IL2RG IL31RA IL32 IL4I1 ILDR1 INA INPP5A IP6K2 IPPK IQCN IQGAP2 IRF1 IRF7 IRF8 IRF9 ISG20 ISYNA1 ITGAE ITGAL ITGAM ITGAX ITGB2 ITGB7 JAK2 JAKMIP1 JAKMIP3 JMJD7 JPH4 KARS1 KAT6B KAZN KCNH8 KCNJ10 KCTD16 KIAA0232 KICS2 KIR2DL4 KLHDC7B KLHL24 KLRC1 KLRC2 KLRC3 KLRC4 KLRC4-KLRK1 KLRD1 KLRK1 KMT2D KMT2E KRABD2 KRIT1 KRT39 KRT81 KRT86 KRTAP5-7 KRTAP5-8 KRTAP5-9 KSR2 LAG3 LAIR1 LAMP2 LAMP3 LAP3 LAPTM5 LARGE1 LAT2 LCE3A LCK LCOR LCP1 LCP2 LCTL LGALS3BP LGALS9 LGALS9B LGALS9C LGMN LILRA6 LILRB1 LILRB2 LILRB4 LILRB5 LIMK1 LIN7A LIPA LMBR1L LMBRD1 LMF1 LMTK2 LNX1 LONRF1 LONRF2 LPXN LRATD1 LRP11 LRP5 LRRC25 LRRC4B LSM6 LST1 LY6E LY96 LYN LYPD5 LYRM9 LYZ LZTS2 MAFB MAGEF1 MAGI1 MAGOHB MAML3 MANSC1 MAOA MAP3K14 MAP4K3 MAP6 MARVELD2 MBD6 MCL1 MCM3AP MCM5 MCM6 MCOLN2 MEFV MEIOSIN MELTF METAP1D MFAP3L MFN1 MFSD12 MFSD6 MICB MIGA1 MINDY2 MLKL MMP12 MMP25 MMP3 MMP9 MND1 MNDA MOB3B MOV10 MPEG1 MPP1 MRGPRX3 MRPL14 MRTFB MS4A4A MS4A6A MSANTD3 MSI2 MSLN MSN MSR1 MSX2 MT2A MTFMT MTHFD2 MX1 MYDGF MYG1 MYO18A MYO1F MYO1G MYO7A MYRIP NAALADL2 NADSYN1 NANS NAPEPLD NBPF3 NCF1 NCF2 NCKAP1L NCOA1 NCR1 NDUFAF5 NDUFV3 NECAP2 NEIL1 NELFE NFAM1 NFKB2 NFKBIE NINJ1 NKAIN2 NKG7 NLRC3 NLRC4 NLRC5 NMI NOA1 NOCT NOD2 NOP53 NPAS2 NPC1 NPC2 NPL NR2F1 NR2F2 NR3C1 NSG1 NSUN3 NSUN6 NTRK3 NUCB1 NUTM1 NXN OAS2 OAS3 OASL OLR1 OPTN OR13A1 OR52K2 ORAI1 OSCAR OSMR OSTC OTULIN OXCT1 OXR1 P2RX7 P2RY13 P2RY6 P4HA2 P4HTM PABPC3 PANX1 PARP10 PARP12 PARP14 PARP16 PARP9 PARVG PATL2 PATZ1 PBX1 PCBD1 PCMTD1 PCMTD2 PDCD1 PDCD1LG2 PDE1A PDE4DIP PDE8A PDGFD PDP1 PDZK1IP1 PEX7 PFDN1 PFN1 PHACTR3 PHLPP1 PIGN PIGZ PIK3AP1 PIK3C2B PIK3CD PILRA PLA2G12A PLA2G15 PLA2G2D PLA2G2F PLA2G4C PLA2G4F PLA2G6 PLA2G7 PLAAT4 PLAC9 PLAUR PLCB1 PLCE1 PLEK PLEKHG1 PLEKHH1 PLEKHH3 PLEKHO1 PLEKHO2 PLGRKT PLPP1 PLRG1 PLSCR1 PML PMPCB PNCK POF1B POLE3 POLI POLR1D POLR1G PPARG PPFIBP2 PPIL1 PPM1L PPM1N PPP1R13B PPP1R18 PPP2R2D PPT1 PRDM1 PRDM11 PRDM2 PRDX4 PREX1 PRF1 PRKCQ PRKN PROX2 PRRT1 PRSS35 PRXL2A PSCA PSMA5 PSMA7 PSMB10 PSMB8 PSMB9 PSMC3 PSMD5 PSME1 PSME2 PSMG4 PSTPIP1 PSTPIP2 PTAFR PTCH1 PTK6 PTPN22 PTPN7 PTPRA PTPRC PTPRJ PTPRS PTRHD1 PTTG1 PWWP2B PXYLP1 PYCARD PYHIN1 PYROXD2 R3HDM2 RAB15 RAB27A RAB4A RAB8A RAC2 RALGAPA2 RALGAPB RALGPS1 RAP1GAP RARS2 RASA1 RASAL3 RASGEF1B RASGRP1 RASSF4 REC8 REEP6 RELB RELT RENBP RERE RFX5 RGL3 RGS5 RHBDF2 RHBG RHEBL1 RHOBTB2 RHOG RHOU RHPN1 RIGI RIPPLY3 RNASE1 RNASE2 RNASE6 RNF11 RNF111 RNF128 RNF170 RNF19B RNF208 RNF213 RPH3AL RPL10A RPL13A RPL14 RPL15 RPL23 RPL3 RPL31 RPL4 RPL5 RPL6 RPS3 RPS6KA4 RPS6KA6 RRAGB RRP36 RSAD2 RTP4 RUFY4 RUNX3 S100A8 S100P SAMD11 SAMD12 SAMD9 SAMD9L SAMHD1 SAMSN1 SASH3 SBNO2 SC5D SCCPDH SCIMP SCN5A SCNN1B SCO2 SCUBE2 SCUBE3 SDHA SDHAF4 SECTM1 SELPLG SEMA5A SERINC5 SERPINA1 SERPINB1 SERPINB10 SERPINB2 SERPINB9 SERPING1 SERPINI2 SESN1 SETD4 SFMBT2 SGK2 SGSH SH2B1 SH2D1A SH2D1B SH2D2A SH3BGRL3 SH3YL1 SHANK2 SHFL SHH SHISA4 SHOC2 SHOX2 SIGLEC1 SIGLEC10 SIGLEC7 SIGLEC8 SIGLEC9 SIL1 SIM2 SIRPA SIRPB1 SIRPG SLA SLA2 SLAMF1 SLAMF7 SLAMF8 SLC14A1 SLC15A3 SLC16A1 SLC1A3 SLC22A5 SLC23A2 SLC24A1 SLC25A22 SLC25A38 SLC26A5 SLC26A9 SLC2A5 SLC31A1 SLC31A2 SLC38A11 SLC38A5 SLC38A7 SLC39A8 SLC43A3 SLC44A3 SLC45A3 SLC4A11 SLC61A1 SLC6A1 SLC6A12 SLC7A7 SLC9A2 SLC9A4 SLCO2B1 SLFN11 SLFN12L SLIT3 SLITRK6 SMAD5 SMAD6 SMAD9 SMCO4 SMDT1 SMIM22 SMIM26 SMYD3 SNRPC SNX10 SNX8 SOAT1 SOCS1 SOD2 SON SORL1 SOX13 SP100 SP110 SP140 SP140L SPATA6 SPI1 SPINK1 SPRED2 SQOR SRC SRCIN1 SRGN SRSF8 SSH3 SSTR5 ST3GAL4 ST8SIA4 STAC3 STAT1 STAT2 STAT3 STEAP1B STING1 STK32A STK35 STRIP2 STX11 STXBP5 SUB1 SUCNR1 SUOX SUSD3 SYDE2 TAGAP TAP1 TAP2 TAPBP TAPBPL TARS1 TASL TASP1 TBC1D30 TBC1D8 TBC1D8B TBX2 TBX21 TBX3 TBXAS1 TCAIM TCN2 TCP11L2 TDRP TEAD4 TFEC TGFBR3 TGM1 THEMIS2 THRB TICAM2 TIFAB TIGIT TIPE2 TK1 TLE2 TLR1 TLR2 TLR3 TLR8 TM6SF1 TM7SF2 TMC4 TMC7 TMCO2 TMED7-TICAM2 TMEM134 TMEM135 TMEM140 TMEM150B TMEM176B TMEM184A TMEM208 TMEM230 TMEM239 TMEM268 TMEM50B TMEM59L TMEM68 TMEM74B TMEM87B TMEM8B TMEM94 TMSB10 TMSB4X TNFAIP6 TNFRSF18 TNFRSF1B TNFRSF8 TNFRSF9 TNFSF10 TNFSF13 TNFSF13B TNIP1 TNIP3 TNKS2 TOB1 TOGARAM2 TOP2B TOX3 TPP1 TRAF2 TRAK1 TREM2 TRIM13 TRIM14 TRIM21 TRIM22 TRIM47 TRIM69 TRPM2 TRPV2 TSGA10 TSPAN12 TTC12 TTC19 TTC24 TTC3 TTC7A TTC8 TTLL1 TUBB TUBB2A TUBG2 TYMP TYROBP UBASH3A UBD UBE2L6 UBIAD1 UBN2 UBR3 ULK1 UNK UPK2 UPK3A UPP1 USP18 USP3 USP30 USP8 VAC14 VAMP5 VAV1 VCF2 VIPR1 VPS36 VSIG10 VSIG2 VSIG4 VSNL1 VSTM5 VWA8 WARS1 WAS WASL WDFY1 WDR20 WFS1 WSCD1 WSCD2 XAF1 YBEY YWHAH ZBED11 ZBED2 ZBP1 ZBTB7C ZC3H6 ZC3HAV1 ZDHHC20 ZFAND6 ZFHX3 ZFYVE9 ZMIZ1 ZMYM2 ZMYND11 ZMYND15 ZNF12 ZNF175 ZNF219 ZNF287 ZNF333 ZNF337 ZNF398 ZNF430 ZNF436 ZNF44 ZNF440 ZNF487 ZNF564 ZNF618 ZNF622 ZNF678 ZNF680 ZNF683 ZNF692 ZNF703 ZNF704 ZNF763 ZNF792 ZNF80 ZNF816 ZNF823 ZNF84 ZNF846 ZNF853 ZNF862 ZNFX1
Column: jitc-2020-002231supp002.xlsx-IMvigor210_Inflamed_vs_Excluded-Gene_Symbol

Paper: PMC8032254
